Paper: PMC11213058 (part 3 of 3)
Source: Rummagene, which extracts columns of genes from supplementary tables. Genes are given as human symbols even where the study used another organism, and not in the table's order.

Column: media-1.xlsx-ST22_VariancePartition-Ensembl_ID
Genes (2333): A4GALT, AAK1, ABCA1, ABCA7, ABCC9, ABCG1, ABCG8, ABHD2, ABHD5, ABI2, ABI3, ACE, ACER2, ACO2, ACR, ACSL1, ACSL6, ACSS2, ACTA1, ACTB, ACTG1, ACTN1, ACTN4, ACTR1B, ACTR5, ACVR1B, ACVR2A, ACVR2B, ACVRL1, ADA, ADAM10, ADAM15, ADAM17, ADAM22, ADAMTS1, ADAMTS3, ADAMTS4, ADAMTS7, ADAMTS9, ADAMTSL4, ADARB2, ADCY1, ADCY2, ADCY5, ADCY7, ADCY8, ADD1, ADD2, ADD3, ADGRB3, ADGRL3, ADGRV1, ADH1A, ADH1B, ADH4, ADH6, ADH7, ADISSP, ADM2, ADO, ADSL, AEBP2, AFAP1L2, AFF1, AFF3, AGER, AGFG1, AGO2, AGPAT4, AGRN, AGT, AGTR1, AHR, AIDA, AIF1, AKAP11, AKAP6, AKT1, AKT3, ALB, ALDH1A1, ALDH2, ALDOC, ALG10, ALG10B, ALG12, ALPK2, ALPK3, AMDHD1, AMPH, AMT, ANAPC2, ANGPT1, ANGPTL3, ANGPTL4, ANK1, ANK3, ANKH, ANKRD44, ANKRD54, ANKRD55, ANKS1B, ANO10, ANXA1, ANXA9, AOC1, AP2A1, AP2B1, AP2S1, AP4B1, APBA1, APBA2, APC, APEH, APH1B, APOA1, APOA2, APOB, APOBEC3A, APOBEC3B, APOBEC3C, APOBEC3D, APOBEC3F, APOBEC3G, APOBEC3H, APOBR, APOC1, APOC2, APOC3, APOE, APOM, APP, ARAP2, ARF3, ARFGAP3, ARFGEF2, ARG1, ARGLU1, ARHGAP15, ARHGAP21, ARHGAP26, ARHGAP28, ARHGAP39, ARHGAP42, ARHGAP8, ARHGDIB, ARHGEF12, ARHGEF2, ARHGEF26, ARID1A, ARID5B, ARIH2, ARL15, ARL3, ARNT, ARRB1, ARSA, ARSG, ARTN, ARVCF, AS3MT, ASB16, ASCC2, ASH1L, ASPHD1, ASTN2, ATF4, ATF6B, ATF7IP, ATG13, ATG16L1, ATP10A, ATP1B1, ATP1B3, ATP2A1, ATP2A2, ATP2B1, ATP2B2, ATP5F1B, ATP5MC1, ATP6V1G2, ATP8B4, ATRIP, ATXN1, ATXN10, ATXN2, ATXN2L, AURKB, AUTS2, AXL, B3GAT1, B3GNT2, B4GALNT2, B4GALT1, B4GALT2, B4GALT3, B9D2, BACH2, BAD, BAIAP2L2, BANK1, BATF, BAX, BBS4, BCAM, BCAR1, BCAS1, BCAS3, BCKDK, BCL11A, BCL11B, BCL2, BCL2L11, BCL2L12, BCL2L15, BCL3, BCL6, BCL7C, BCL9L, BDNF, BHLHE22, BHLHE40, BIK, BIN1, BLNK, BLOC1S1, BLTP1, BLTP3A, BMAL1, BMP1, BMP4, BMPR2, BNIP3L, BNIPL, BRCA1, BRD1, BRINP2, BSN, BTBD16, BTN2A1, BTN3A1, BTN3A2, BTNL2, BUD13, C11orf58, C12orf43, C1QA, C1QB, C1QTNF4, C1S, C1orf210, C1orf53, C1orf56, C22orf23, C3orf18, C3orf62, C4A, C4BPA, C5, C8orf82, CA8, CABIN1, CACNA1A, CACNA1B, CACNA1C, CACNA1D, CACNA1E, CACNA1I, CACNA1S, CACNA2D1, CACNA2D2, CACNB1, CACNB2, CACNB4, CACNG8, CADM2, CADPS, CADPS2, CALCA, CALCB, CALM1, CALM2, CALN1, CALR, CAMK1D, CAMK2A, CAMK2B, CAMK2N1, CAMK4, CAMKK2, CAMKV, CARD9, CARF, CARMIL1, CARS1, CASP1, CASP3, CASP5, CASS4, CATSPER2, CAV1, CAVIN1, CBFA2T3, CBL, CBLN2, CBR4, CBX6, CBX7, CBY1, CCDC121, CCDC122, CCDC134, CCDC30, CCDC51, CCDC6, CCDC62, CCDC68, CCDC71, CCDC88A, CCDC93, CCDC97, CCHCR1, CCK, CCL2, CCM2, CCND1, CCND2, CCNL1, CCNY, CCR2, CCR6, CCR7, CCRL2, CD14, CD209, CD226, CD247, CD248, CD28, CD2AP, CD33, CD34, CD36, CD38, CD3E, CD3G, CD4, CD40, CD44, CD47, CD5, CD55, CD6, CD68, CD74, CD83, CD8A, CDC123, CDC20, CDC37, CDC42EP1, CDC42SE2, CDH1, CDH13, CDH5, CDH6, CDH8, CDHR4, CDK1, CDK4, CDK5, CDK5R1, CDK6, CDK8, CDKAL1, CDKN1A, CDKN1B, CDKN1C, CDKN2A, CDKN2B, CDKN2C, CDKN2D, CDPF1, CEACAM19, CEBPB, CEL, CELF1, CELF2, CELF3, CELF4, CELSR1, CELSR2, CELSR3, CENPM, CENPW, CEP43, CEP55, CERK, CERS2, CETP, CFAP161, CFB, CFD, CFDP1, CFTR, CGN, CH25H, CHADL, CHD4, CHD5, CHD7, CHKB, CHN1, CHN2, CHRNA3, CHRNA5, CHRNB4, CHST1, CHST15, CIITA, CILP2, CIMAP1B, CISD1, CISD2, CISH, CKB, CLASP2, CLASRP, CLCN3, CLEC16A, CLEC4E, CLN3, CLNK, CLPTM1, CLSPN, CLU, CMIP, CNN2, CNNM2, CNNM3, CNPY2, CNR1, CNTN4, CNTNAP2, COBLL1, COG6, COL19A1, COL1A1, COL1A2, COL4A1, COL4A2, COL7A1, COMMD5, COPB1, CORO6, COX18, COX4I2, COX7A2L, COX7C, CPA3, CPEB4, CPED1, CPNE5, CPNE8, CPS1, CPT1B, CR1, CR2, CRB1, CRCT1, CREB1, CREB3L1, CREB3L4, CREBBP, CRELD2, CREM, CRHR1, CRIP2, CRNN, CRYAB, CSDC2, CSF1R, CSK, CSMD1, CSNK1E, CTDP1, CTIF, CTLA4, CTNNA2, CTNNB1, CTNND1, CTNND2, CTSB, CTSF, CTSH, CTSL, CUBN, CUL1, CUL2, CUL3, CUL4A, CUL9, CUX2, CX3CR1, CXCL10, CXCL12, CXCR2, CXCR4, CXCR6, CXXC5, CYB5R3, CYLD, CYP17A1, CYP20A1, CYP21A2, CYP24A1, CYP2D6, CYP2R1, CYP7A1, CYP7B1, CYRIA, DAB1, DAB2, DAB2IP, DAG1, DAGLB, DAP, DARS2, DBN1, DCC, DCK, DCLK3, DCLRE1B, DCP1B, DCST1, DDHD2, DDIT3, DDR1, DDX17, DEMA1, DENND1B, DENND4B, DENND6B, DESI1, DGAT2, DGKB, DGKI, DGKZ, DHCR7, DHODH, DHX36, DLC1, DLD, DLG1, DLG2, DLG4, DLGAP1, DLGAP2, DLL4, DLX1, DLX2, DMAC2, DMC1, DMRTA1, DMXL1, DNAH10, DNAH11, DNAJA3, DNAJB7, DNAJC11, DNAJC19, DNAL4, DNLZ, DNM1, DNM2, DNMT3A, DOC2A, DOCK3, DOCK5, DOCK7, DOCK8, DOCK9, DOK6, DPEP1, DPM3, DPYD, DPYSL2, DRD2, DRD4, DRG2, DSC3, DSCAM, DSCAML1, DSG1, DST, DUSP26, DUSP4, DUSP5, DUSP6, DVL1, DYM, DYNC2H1, DYNLRB2, EBF1, EBF2, ECE1, ECHDC3, EDNRA, EED, EFCAB13, EFCAB6, EFNA1, EGFL8, EGFR, EGR1, EHBP1, EHMT2, EIF2B2, EIF3L, EIF4B, ELAVL3, ELL, ELOVL1, ELOVL4, EMB, EML5, EMSY, EMX1, ENG, ENOX1, ENPP3, ENTHD1, ENTR1, EOMES, EP300, EPB41L3, EPDR1, EPHA1, EPHA3, EPHA4, EPHB6, EPHX2, EPN2, EPS15, ERAP2, ERBB3, ERBB4, ERCC1, ERCC4, ERICH1, ERRFI1, ESAM, ESR1, ESR2, ESYT3, EYA4, EYS, EZH2, F10, F5, FADS1, FADS2, FAF1, FAM114A2, FAM177B, FAM178B, FAM216A, FAM227A, FAM241A, FANCA, FANCC, FANCI, FANCL, FAR1, FAS, FASLG, FASN, FBLN1, FBN2, FBXW12, FCER1A, FCER1G, FCGR2A, FCGR2B, FCGR3A, FCGR3B, FCHO1, FDFT1, FDPS, FDX1, FER, FERMT2, FES, FGD5, FGD6, FGF1, FGF10, FGF14, FGF5, FGFR2, FGFR3, FHL3, FHL5, FIGN, FKBP1A, FKBP2, FLG, FLG2, FLI1, FLT1, FMC1, FMN2, FN1, FNDC3B, FOS, FOSL2, FOXA2, FOXC1, FOXD1, FOXF1, FOXO3, FOXO6, FOXP1, FOXP2, FRMD4A, FRMD5, FSCN1, FTO, FURIN, FUT2, FXR1, FYN, FZR1, G3BP2, GABBR1, GABBR2, GABRA2, GABRA5, GABRB1, GABRB2, GABRB3, GABRD, GABRG2, GABRG3, GADD45B, GALC, GALNT17, GALNT2, GALNT4, GALR3, GAPDH, GASK1A, GATA3, GATA4, GATA6, GATAD2A, GATAD2B, GATD3, GBE1, GBP5, GC, GCAT, GCDH, GCH1, GCK, GCKR, GDNF, GEM, GFAP, GFER, GFPT2, GGA1, GGCX, GGT7, GIGYF2, GIMAP5, GIPR, GLI3, GLIS3, GLP2R, GLYCTK, GMEB2, GMPPB, GNA12, GNAI2, GNAI3, GNAO1, GNAS, GNB1, GNB2, GNB3, GNB4, GNGT2, GNL1, GNPDA2, GOLGA3, GOLGA6L4, GOLPH3L, GON4L, GOT1, GPM6A, GPR12, GPR141, GPR18, GPR183, GPR22, GPR35, GPR65, GPSM1, GPSM3, GPX1, GPX2, GPX3, GPX4, GRAMD1B, GRAMD4, GRAP2, GRB14, GRB2, GRB7, GRIA1, GRIA2, GRIA4, GRID1, GRID2, GRIK2, GRIK3, GRIN1, GRIN2A, GRM1, GRM3, GRM5, GRM7, GRN, GRSF1, GSDMA, GSDMB, GSDME, GSK3B, GTPBP1, GTSE1, GUCY1A1, H1-0, H1-3, H2AZ1, H2AZ2, H2BC11, H2BC21, H2BC5, H4C8, HAL, HAND2, HAPSTR1, HARBI1, HAVCR2, HBS1L, HCN1, HDAC1, HDAC10, HDAC2, HDAC4, HDAC5, HDAC9, HECTD4, HELZ2, HEMK1, HERPUD1, HES1, HES5, HESX1, HGH1, HHAT, HHEX, HHIPL1, HHIPL2, HIF1A, HIPK2, HIVEP1, HLA-A, HLA-B, HLA-C, HLA-DMA, HLA-DOA, HLA-DOB, HLA-DQA1, HLA-DQA2, HLA-DQB1, HLA-DQB2, HLA-DRA, HLA-DRB1, HLA-F, HLA-G, HMG20A, HMGA2, HMGB1, HMGCR, HMOX1, HNRNPA1, HNRNPH1, HNRNPK, HOMER1, HOXA1, HOXA5, HP, HPR, HRNR, HS3ST5, HSD11B2, HSD17B11, HSD17B12, HSD17B13, HSP90AA1, HSP90AB1, HSPA1B, HSPA4, HSPA5, HSPA6, HSPA9, HSPB1, HSPD1, HSPG2, HTRA1, HTT, HYAL1, HYAL2, HYAL3, ICA1, ICA1L, ICAM1, ICOS, ICOSLG, ID4, IDUA, IER3, IFIH1, IFITM3, IFNG, IFNGR1, IFRD2, IGF1, IGF1R, IGF2, IGF2BP2, IGF2R, IGFBP3, IGFBP4, IGFBP7, IGSF6, IGSF9B, IHO1, IKZF1, IKZF3, IL10, IL12A, IL12RB1, IL12RB2, IL17REL, IL18, IL18R1, IL18RAP, IL1B, IL1R1, IL1R2, IL1RAPL1, IL20RB, IL23A, IL27, IL27RA, IL2RA, IL33R, IL34, IL36R, IL4R, IL6, IL6R, IL6ST, ILK, ILRUN, IMMP2L, IMPDH2, INAVA, INF2, INHA, INKA1, INO80E, INPP4A, INPP5B, INPP5D, INPP5E, INS, INSC, INSIG2, INSR, INSYN2B, IP6K1, IP6K2, IPMK, IQCK, IRAG2, IRAK2, IREB2, IRF1, IRF3, IRF4, IRF5, IRF8, IRGM, IRS1, ITCH, ITGA1, ITGA4, ITGA5, ITGAL, ITGAM, ITGAV, ITGB1, ITGB2, ITGB3, ITGB7, ITIH3, ITIH4, ITLN1, ITPR1, JAK1, JAK2, JAK3, JARID2, JAZF1, JCAD, JOSD1, JUN, JUNB, KALRN, KANK2, KANSL1, KAT2B, KAT8, KCNB1, KCNB2, KCNC2, KCND2, KCND3, KCNE2, KCNG2, KCNH8, KCNIP4, KCNJ11, KCNJ13, KCNJ3, KCNJ4, KCNK5, KCNMA1, KCNN4, KCNQ1, KCNS1, KCNV1, KDELR3, KDM3B, KDM4A, KEAP1, KIAA0040, KIAA0930, KIAA1549, KIF11, KIF1A, KIF20B, KIF21B, KIF3A, KIF5A, KIF5C, KIFC2, KIRREL2, KIRREL3, KIT, KITLG, KLC1, KLC2, KLF10, KLF14, KLF16, KLF2, KLF4, KLF6, KLHDC7B, KLHDC8B, KLHL21, KLHL29, KLHL8, KLK10, KLK11, KMT2A, KPLCE, KRTCAP2, KSR1, L3MBTL2, L3MBTL4, LACC1, LAMA1, LAMA2, LAMB1, LAMB2, LAMC1, LAMP1, LAPTM5, LAT, LATS1, LCAT, LCE5A, LCP2, LDB1, LDB2, LDLR, LDLRAP1, LEF1, LEP, LEPR, LETM1, LGALS1, LGALS2, LHFPL3, LIF, LILRB2, LILRB5, LIMD2, LIMK2, LIPA, LIPC, LIPG, LIX1, LMAN1, LMAN2L, LMF2, LMNA, LNPEP, LOX, LOXL4, LPIN1, LPL, LPP, LRP1, LRP6, LRRC14, LRRC32, LRRC4B, LRRC7, LRRIQ3, LRRK2, LSAMP, LSM1, LSM6, LSMEM2, LSP1, LSR, LTB, LUC7L3, LUZP2, LY6G6C, LYN, LYSMD4, MACC1, MACF1, MACROD2, MAD1L1, MAD2L1, MADD, MAEA, MAF, MAFB, MAFF, MAGI2, MAGI3, MAIP1, MAML1, MAML3, MAN2A1, MAP1S, MAP3K1, MAP3K11, MAP3K4, MAP3K7, MAP3K8, MAP7D1, MAP9, MAPK1, MAPK10, MAPK11, MAPK12, MAPK14, MAPK3, MAPK8, MAPK8IP2, MAPK9, MAPKAPK2, MAPKAPK3, MAPKAPK5, MAPT, MARCHF2, MARK1, MARK2, MAS1L, MAT1A, MATN1, MAU2, MC4R, MCAT, MCHR1, MCL1, MCTP1, MDGA2, MECOM, MED23, MED24, MED8, MEF2A, MEF2C, MEFV, MEI1, MEIS2, MEN1, MEPCE, METTL15, MFGE8, MGAT3, MGLL, MIA2, MIA3, MICA, MICAL2, MICALL1, MICB, MIDN, MIEF1, MIEN1, MIER1, MILR1, MIOX, MLC1, MLH1, MLH3, MLXIP, MME, MMEL1, MMP16, MMS22L, MOB1B, MOB4, MOG, MOGAT2, MON1A, MORF4L1, MORN1, MOV10L1, MPHOSPH9, MPPED1, MRAS, MRM2, MROH1, MROH2A, MRPS33, MRPS6, MRTFA, MS4A2, MS4A3, MS4A4A, MS4A4E, MS4A6A, MSANTD1, MSANTD2, MSH3, MSI2, MSL2, MSRA, MST1, MST1R, MT1E, MT1G, MTA2, MTAP, MTARC1, MTMR11, MTMR3, MTOR, MTPAP, MTRFR, MTTP, MUC1, MUCL3, MVB12B, MYBPC3, MYBPHL, MYC, MYH11, MYL2, MYO15A, MYO1F, MYO3B, MYO5A, MYO9B, MYOCD, MYRF, MYT1L, N4BP2L2, NAA11, NAA25, NAB2, NADSYN1, NAGA, NALF1, NAT2, NBEAL1, NCAM1, NCAM2, NCAPH2, NCF4, NCK1, NCK2, NCKAP1L, NCKIPSD, NCOA1, NCOA5, NCOA6, NCOR1, NCOR2, NCR3, NDEL1, NDFIP1, NDFIP2, NDUFA6, NDUFS3, NEBL, NECTIN2, NEDD4, NEDD4L, NEFH, NEGR1, NEK1, NEK4, NELL1, NEUROD1, NF1, NF2, NFAM1, NFATC2, NFIA, NFIB, NFIL3, NFIX, NFKB1, NFKB2, NFKBIA, NFKBIL1, NFKBIZ, NGF, NICN1, NIPBL, NISCH, NKD1, NKX2-2, NKX2-3, NKX2-5, NLGN1, NLGN4X, NLRP3, NMB, NME3, NME4, NME7, NME8, NMUR2, NOA1, NOD2, NOG, NOS3, NOTCH1, NOTCH2, NOTCH4, NOVA1, NPAS2, NPAS3, NPC1, NPEPPS, NPFFR2, NPIPB9, NPR3, NPRL2, NPTXR, NR1H3, NR2F2, NR3C1, NR4A1, NR4A2, NR4A3, NRBP2, NRCAM, NRG1, NRIP1, NRP1, NRXN1, NRXN3, NSD3, NSF, NT5C, NT5C2, NTN5, NTRK2, NTRK3, NUDT12, NUF2, NUMA1, NUP50, NUPR1, NXPE4, NXPH1, OAF, OARD1, OAZ3, OGA, OLIG1, OLIG2, OLR1, OPCML, ORAI3, ORMDL3, OSBPL2, OSBPL7, OSER1, OSM, OSR1, OTUD3, P3H1, P4HA2, P4HTM, PABPC1, PACSIN2, PADI1, PADI3, PAFAH1B1, PALLD, PAM, PAMR1, PANX2, PAPOLG, PARK7, PARP12, PARVB, PARVG, PAWR, PBX3, PCCB, PCDH15, PCDH17, PCDH7, PCDH9, PCDHA2, PCDHA8, PCDHAC2, PCDHGA1, PCDHGA11, PCDHGA12, PCDHGA2, PCDHGA4, PCDHGA6, PCDHGA7, PCDHGA8, PCDHGA9, PCDHGB2, PCDHGB3, PCDHGB4, PCDHGB6, PCDHGB7, PCGF3, PCNX3, PCSK1, PCSK2, PCSK7, PCSK9, PDE10A, PDE11A, PDE1A, PDE1B, PDE1C, PDE3A, PDE3B, PDE4A, PDE4B, PDE4D, PDE5A, PDGFB, PDGFD, PDGFRA, PDGFRB, PDIA3, PDLIM4, PDXP, PECAM1, PEX10, PFKFB3, PFKFB4, PFN1, PHACTR1, PHB1, PHB2, PHETA2, PHF21B, PHF5A, PICALM, PICK1, PID1, PIK3C2A, PIK3R1, PIM1, PIM3, PINK1, PIP5K1A, PITPNM2, PITX1, PITX2, PJA1, PKDREJ, PKIA, PKIB, PKIG, PKLR, PLA2G3, PLA2G6, PLA2G7, PLAC8, PLAU, PLAUR, PLCB1, PLCB4, PLCE1, PLCG1, PLCG2, PLCH2, PLCL1, PLCL2, PLEC, PLEK, PLEKHA1, PLEKHA7, PLEKHA8, PLEKHG1, PLEKHO1, PLK1, PLPP3, PLTP, PLXNA2, PLXNA4, PLXNB1, PLXNB2, PMAIP1, PMFBP1, PML, PMM1, PMPCA, PNN, PNPLA3, PNPLA5, POC1B, POLDIP3, POLG, POLR1H, POLR2F, POLR3H, POU2F3, POU3F2, POU5F1, POU6F2, PPARA, PPARG, PPARGC1A, PPARGC1B, PPFIA2, PPIH, PPM1L, PPP1CC, PPP1R13B, PPP1R16A, PPP1R16B, PPP1R26, PPP1R37, PPP2R2B, PPP2R3A, PPP3CA, PPP3CB, PPP5C, PPP6R2, PPT1, PPT2, PRC1, PRDM1, PRDM16, PRDX2, PREP, PREX1, PRKAA1, PRKACA, PRKACB, PRKAR1B, PRKAR2A, PRKAR2B, PRKCA, PRKCB, PRKCD, PRKCE, PRKCG, PRKCQ, PRKD1, PRKD2, PRKD3, PRM1, PROCR, PROX1, PRR12, PRR5, PRRC2A, PRRT1, PRSS16, PRSS36, PRUNE1, PRXL2A, PRXL2B, PSEN1, PSEN2, PSIP1, PSMA1, PSMA4, PSMB2, PSMC3, PSMD14, PSMG1, PSMG2, PSRC1, PTBP2, PTEN, PTGER4, PTGS2, PTK2, PTK2B, PTK7, PTMS, PTN, PTPN1, PTPN11, PTPN2, PTPN22, PTPN6, PTPRC, PTPRD, PTPRE, PTPRF, PTPRJ, PTPRK, PTPRS, PTPRT, PTPRZ1, PUS10, PUSL1, PVR, PVRIG, QRICH1, QTRT1, R3HDM2, RAB23, RAB2A, RAB32, RABGAP1, RABL2B, RAC1, RAD21, RAD9B, RAF1, RAG1, RAI1, RANGAP1, RAP1A, RAPGEF4, RAPH1, RARA, RARB, RASGEF1B, RASGEF1C, RASGRP1, RAVER1, RB1, RBCK1, RBFOX1, RBM17, RBM5, RBM6, RBMS1, RBP4, RBPJ, RBX1, RC3H1, RDX, RECQL4, REELD1, REL, RELA, RELB, RELN, RER1, RERE, REST, RETREG3, REV3L, REXO1, REXO2, RFT1, RFTN2, RGL3, RGS12, RGS6, RHOA, RHOB, RHOH, RIBC2, RIMS1, RIN3, RIPK2, RMI2, RNASE1, RNASEH2C, RNASET2, RNF123, RNF145, RNF181, RNF39, ROBO1, RORA, RORB, RORC, RPH3A, RPH3AL, RPL3, RPL6, RPL8, RPS19BP1, RPS6KA4, RPS6KA5, RRAS2, RRBP1, RREB1, RRP1B, RRP7A, RSBN1, RSPO3, RTL6, RTN4, RTN4RL1, RUNDC3B, RUNX1, RUNX1T1, RXRA, RYR2, S100A10, S100A11, S1PR5, SACK1D, SACK1F, SACK1H, SALL1, SAMM50, SAMSN1, SANBR, SAP130, SARS1, SATB1, SATB2, SAXO6, SBF1, SBF2, SBNO1, SBNO2, SCAND3, SCARA3, SCARB1, SCIMP, SCN2A, SCN5A, SCN8A, SCUBE1, SDCCAG8, SDR42E1, SEC16A, SEC23A, SEC61G, SEH1L, SELENBP1, SELENOO, SELENOP, SELL, SEMA3A, SEMA3C, SEMA3F, SEMA4F, SEMA5A, SEMA5B, SEPHS2, SEPTIN3, SERBP1, SERHL2, SERINC5, SERPINA1, SERPINB13, SERPINB3, SERPINB4, SERPINB7, SERPINE1, SERPINF1, SERPINH1, SET, SETD1A, SETD6, SETDB1, SEZ6, SF3B1, SFRP1, SFXN2, SGCD, SGF29, SGIP1, SGO1, SGSM3, SH2B1, SH2B3, SH2D6, SH3BP1, SH3RF2, SHANK2, SHANK3, SHARPIN, SHC1, SHH, SHISA5, SHISA8, SHISA9, SHISAL1, SHROOM3, SIGLEC11, SIK3, SIN3A, SIPA1, SIRAL2, SIRT1, SIX5, SKAP2, SKI, SKIC2, SKIL, SKP1, SKP2, SLC12A5, SLC12A9, SLC16A3, SLC16A8, SLC17A7, SLC18A2, SLC22A1, SLC22A3, SLC22A4, SLC22A5, SLC24A2, SLC24A4, SLC25A17, SLC25A20, SLC26A3, SLC2A12, SLC2A13, SLC2A4RG, SLC30A8, SLC32A1, SLC33A2, SLC34A2, SLC35D3, SLC35G2, SLC38A2, SLC39A11, SLC39A8, SLC44A4, SLC45A1, SLC4A10, SLC4A4, SLC5A3, SLC60A2, SLC68A1, SLC8A1, SLC8A2, SLC9B1, SLCO2A1, SLK, SMAD1, SMAD2, SMAD3, SMAD4, SMAD6, SMAD7, SMARCA2, SMARCA4, SMARCC1, SMC1B, SMC3, SMC6, SMDT1, SMG6, SMIM15, SMIM3, SMPD3, SMUG1, SMURF1, SNAP25, SNAP91, SNAPC4, SNCA, SNCB, SNORC, SNRK, SNRPB, SNRPD2, SNRPF, SNU13, SNX1, SNX17, SNX19, SNX20, SNX27, SNX31, SOAT2, SOBP, SOCS1, SOCS2, SOCS3, SOD1, SON, SORBS1, SORCS3, SORL1, SORT1, SOS1, SOX11, SOX2, SOX4, SOX6, SOX9, SP1, SP110, SP140, SP140L, SP4, SPARCL1, SPATA31H1, SPATC1, SPATS2L, SPC24, SPDYE3, SPHKAP, SPI1, SPINK8, SPP1, SPPL2A, SPPL3, SPRED2, SPRR2D, SPRY2, SPRY4, SPTA1, SPTB, SRC, SREBF1, SREBF2, SRF, SRGAP3, SRPK2, SRR, SSBP2, ST13, ST18, ST3GAL3, ST3GAL4, ST6GAL1, ST6GALNAC5, ST8SIA5, STAB1, STAG1, STAP2, STAT2, STAT3, STAT4, STAT5A, STAT5B, STAT6, STK11, STK24, STK4, STMN2, STMN3, STN1, STRBP, STRC, STUB1, STX1B, STXBP5L, SUFU, SULT2A1, SULT4A1, SUMO1, SUMO2, SUMO3, SUMO4, SUN2, SURF4, SURF6, SUSD2, SWAP70, SYCE3, SYK, SYMPK, SYN3, SYNE1, SYNGAP1, SYNGR1, SYNJ2, SYT1, SYT10, SYT5, SZT2, TAB1, TAF1A, TAFA5, TAGAP, TAGLN, TAMALIN, TAOK2, TAP2, TBC1D22A, TBC1D5, TBL1XR1, TBX3, TBX5, TBXA2R, TCF19, TCF20, TCF21, TCF3, TCF4, TCF7, TCF7L1, TCF7L2, TCHH, TCTA, TDG, TEAD1, TEF, TENT5A, TET2, TEX2, TFAP2A, TFAP2B, TFDP2, TGFB1, TGFB2, TGFB3, TGFBR1, TGFBR2, TGFBR3, TH, THADA, THAP8, THBS1, THEM5, THEMIS, THOC7, THRA, THRB, THSD7A, TIAM1, TIAM2, TIMM10, TIMM29, TIMM9, TIMP3, TIPARP, TLCD5, TLE1, TLE3, TLE4, TLN1, TLR3, TLR4, TM6SF2, TMA7, TMBIM1, TMCO4, TMEFF2, TMEM106B, TMEM154, TMEM161B, TMEM17, TMEM184B, TMEM200C, TMEM258, TMEM41B, TMEM59L, TMEM89, TMEM91, TMSB10, TMTC1, TNC, TNF, TNFAIP2, TNFAIP3, TNFRSF13B, TNFRSF13C, TNFRSF14, TNFRSF21, TNFRSF6B, TNFSF15, TNFSF18, TNFSF4, TNFSF8, TNIK, TNIP1, TNKS, TNNT1, TNR, TNRC6B, TNS1, TNXB, TOB2, TOMM22, TOMM40, TOMM40L, TOMM70, TOX3, TP53, TP53INP1, TP53INP2, TPCN1, TPP2, TRABD, TRAF1, TRAF2, TRAF3IP2, TRAF5, TRAF6, TRAIP, TRANK1, TRAPPC6A, TREM2, TREML2, TRIB1, TRIM22, TRIM26, TRIM27, TRIM28, TRIM31, TRIM5, TRIOBP, TRMU, TRPC4, TRPS1, TSC1, TSG101, TSKU, TSNARE1, TSPAN14, TSPO, TTC12, TTC32, TTC38, TTLL1, TTLL12, TTLL6, TUBB, TUBB2A, TUBD1, TUBGCP6, TUFM, TUSC2, TWIST1, TXNL1, TXNRD1, TYK2, TYMP, TYMS, UBA52, UBA7, UBC, UBD, UBE2D1, UBE2D2, UBE2D3, UBE2D4, UBE2E1, UBE2E2, UBE2E3, UBE2I, UBE2L3, UBE3A, UBTF, UFL1, UGT2B7, UMPS, UNC13D, UNC5B, UNC5C, UNC5CL, UPK2, UPK3A, UQCC5, UQCR10, UQCRC1, UQCRQ, USP12, USP25, USP3, USP34, USP39, USP4, USP6NL, UVRAG, VAMP5, VAMP8, VAV1, VDAC1, VDAC3, VDR, VEGFA, VGLL3, VKORC1, VPS11, VPS13C, VPS28, VPS29, VPS37B, VRK1, VRK2, WBP1L, WBP2NL, WDR12, WDR76, WDR81, WFS1, WIPF3, WIPI1, WNT3, WNT5A, WNT7B, WSCD2, WT1, WWOX, WWP2, XCL1, XPNPEP3, XPO1, XPO6, XRCC3, XRCC6, XRN2, XYLT1, YBX1, YDJC, YES1, YWHAB, YWHAE, YWHAQ, YWHAZ, ZBED3, ZBED4, ZBTB16, ZBTB20, ZBTB40, ZBTB46, ZC3H7A, ZC3H7B, ZC3HC1, ZCWPW1, ZDHHC21, ZEB1, ZEB2, ZFHX3, ZFP3, ZFP36L2, ZFP57, ZFPM1, ZFPM2, ZFTRAF1, ZFYVE21, ZHX3, ZKSCAN1, ZKSCAN4, ZKSCAN8, ZMAT5, ZMIZ1, ZNF101, ZNF16, ZNF165, ZNF180, ZNF184, ZNF197, ZNF225, ZNF230, ZNF251, ZNF296, ZNF300, ZNF322, ZNF335, ZNF34, ZNF365, ZNF385B, ZNF391, ZNF517, ZNF592, ZNF618, ZNF652, ZNF660, ZNF680, ZNF7, ZNF804A, ZNF823, ZNF827, ZNF831, ZNF835, ZNF852, ZPR1, ZSCAN12, ZSCAN23, ZSCAN31, ZSCAN9, ZSWIM6, ZZEF1
